Paper: PMC12278705
Source: Rummagene, which extracts columns of genes from supplementary tables. Genes are given as human symbols even where the study used another organism, and not in the table's order.

Column: PROS-85-1087.nxml-Table_2-Unnamed_0; PROS-85-1087.nxml-Table_3-Unnamed_0
Genes (10): MLH1 HOXB13 TP53 PALB2 MSH6 MSH2 BRCA1 PMS2 ATM BRCA2

Column: PROS-85-1087.nxml-Table_4-Unnamed_0
Genes (19): RAD54L NBN RAD51B ATR BARD1 FANCL RAD51D MRE11 CDK12 BRIP1 ATM FANCA BRCA1 BRCA2 CHEK1 CHEK2 PALB2 MLH1 RAD51C
